Paper: PMC11635987
Source: Rummagene, which extracts columns of genes from supplementary tables. Genes are given as human symbols even where the study used another organism, and not in the table's order.

Column: main.nxml-Table_2-Types
Genes (9): GINS1, CDCA8, CDCA5, CCNB1, DSN1, RACGAP1, KPNA2, NDRG2, TOP2A

Column: main.nxml-Table_4-Cancers
Genes (26): SLC46A3, COL8A1, RNF152, RGS16, RCAN1, SLC7A2, HMGA2, CCNB1, COL6A3, RACGAP1, KPNA2, GINS1, CDCA8, CPEB3, OSBPL3, ESR1, SLC4A4, GAB1, AGT, DSN1, NDRG2, ACSL1, TOP2A, INHBA, SNX10, CXCL12

Column: mmc1.docx-0-node2
Genes (40): CEP55, CDCA8, RACGAP1, TEDC2, LRRK2, FHL1, ITGA2, MMRN1, CHRM2, PRC1, GINS1, TENT5C, CCNF, LIN28B, DSN1, SLC6A14, ZFPM2, SAPCD2, FOXF1, FERMT2, E2F7, HMGA2, ARHGEF26, AR, NME1, SRPX, EIF4E3, LIFR, CFL2, CCNB1, LRP8, SLC8A1, TOP2A, ZIC5, LPCAT1, CXCL12, RFC3, CDCA5, ADGRB3, KPNA2

Column: mmc1.docx-1-node2
Genes (299): IGSF3, SCAMP2, SMPD1, MGLL, NOL4, AGFG2, NEMP1, SV2B, MYCT1, ADD2, NKX3-2, TFCP2L1, SATB2, LMO2, PARD6G, PLCL2, CGN, KLF6, KCNJ10, PRDX6, GIPC2, DCBLD1, RAVER2, SLC6A8, IL6R, STBD1, BCL2L11, MBOAT1, MFHAS1, LCP1, RBFOX1, RND3, PLCD3, KCNS3, GABRG2, CERS1, SNAP25, TRANK1, CD37, SRGN, DCUN1D3, VWA5A, BKGD, TSHZ1, RAPGEFL1, RHOH, DENND5B, ZSWIM6, SLC22A23, KCTD12, SPECC1L, CASD1, SLC30A4, GUCY1A1, GLI3, MARCHF8, CTNND2, NCOA7, CSF2RB, GNG13, STYK1, NEURL1B, RNASEL, CHP1, GNPNAT1, IL1RAP, CYRIA, HCLS1, ITM2C, RAB3IP, GNG12, SIPA1L2, DSE, EFNA5, LARP1B, ATP11C, WASL, MS4A1, PPFIA1, SOWAHC, N4BP2L1, SYNPO, BMF, TENT5A, PPARD, CDIP1, SEPTIN6, CNNM2, EMCN, SGMS2, RXRA, ZC3H12C, PNMA2, PSAT1, DOCK10, CRAT, NR3C1, CDK6, LXN, FOSL1, APPL2, MBNL2, NTSR1, PJA2, GNG2, CCDC14, ACOX1, PPP1R3B, RBM47, SAMD9, ZER1, CAMK2N1, RCSD1, PAG1, TMOD2, RIMKLB, ANKRD33B, ESR1, RELL1, GRIN3A, MYC, KIAA0040, JCAD, MEIS2, ZNF107, ALB, PI15, BDKRB2, MOB3B, EPAS1, ZNF525, RPH3A, SLC26A2, PTGER4, ACSS2, SAMD12, WEE1, CEMIP2, HIGD1A, DPY19L1, ADCY1, CAPN2, CCNJ, HCFC2, OPALIN, OAS2, OSBPL1A, ETNK1, SLC36A1, POLD3, NEO1, PCDHA11, HRK, GPR27, KITLG, CAMK2B, DNAJC12, PTPRF, PVR, PIM2, ABHD5, GATA3, CCDC71L, TRDN, TDP2, HIVEP1, EDIL3, ADAM11, ZFP36L1, LITAF, RAB39B, CNNM4, BMP2, PPARGC1B, MARCKS, FGFR2, ARL4C, SLFN11, ACSL1, MCL1, RASD1, TNFRSF13C, PCDHA12, KCNG3, DIRAS2, EBF1, LDLR, MYO1B, CBX6, SEMA6A, PLS1, NLGN4Y, TNC, ACVRL1, FAS, PPP1R16B, RALYL, NCEH1, CSF1, MEF2C, SIAE, LRRC1, CMTM3, MIER3, CCR7, ETS2, FBLIM1, GCLM, SLC9A1, COL6A3, ZNF761, FIGN, TLL1, HK2, SERTAD4, UNC80, PDLIM5, MTM1, MAGI3, ADCY9, ZFP1, ERI1, SOS2, MYCL, CD69, DNAJB4, PHLDA1, NR5A2, GPC1, DSEL, FBXO45, WWTR1, ENPP2, PANK1, ST6GALNAC3, SUSD6, PADI2, STK17B, GIMAP8, STAC, PLXNA2, CTSS, CDC50B, ZIC1, SOX6, SORL1, GAB1, PEX26, TNFSF11, PDCD1LG2, TMEM237, SUSD5, SOCS6, CACNA2D1, SLC2A13, JAZF1, FLRT2, BTLA, MAP2, CA12, LIMA1, CDC14A, AP3S2, BCL2, ABHD3, TSPAN1, PLK3, PTP4A1, SERPING1, MIER1, DUSP10, ABCD3, CDC37L1, KIF1A, SRD5A1, CCNYL1, GOLM1, MFAP3L, TMEM59, LGR4, KIF13B, KLF11, SYP, ENDOD1, MGAT4A, IFIT2, MMUT, SESN2, MIDEAS, PTPRT, TFPI2, STOM, PNRC1, FRMD4B, DCLRE1B, DUSP6, PDE8A, NR4A2, FLI1

Column: mmc1.docx-2-node2
Genes (327): ARG1, LAPTM4B, OTUB2, PPM1N, DKC1, SKIDA1, TRIM71, MTFP1, MAGI2, INSM1, EHD3, ABLIM1, SLC35D1, NR6A1, E2F2, CCND1, MYLK, SNRPB, MAF, PDPN, FOXG1, UNC45B, PCDH17, SKP2, BMPR1B, PPAT, VAT1L, THBS1, KCNJ10, MYO1B, SLC25A23, EPHA5, PAX9, QSOX2, MAN1A1, MSRB3, EMP1, LIF, SSTR1, KLF4, HOXB8, CPEB3, C4orf46, MYT1L, KLF9, ANP32E, CHML, TNFSF11, ZIC2, TYMS, IGF2BP1, NTN1, EIF4EBP1, SOCS3, EIF5A2, BCAT1, SLC7A11, TIMP3, CBFB, SLC25A32, PBX1, SMIM14, PDE1C, CAVIN2, CSRP1, SYT14, PRKACB, PRKAA2, PGM2L1, PCDHGC5, TM7SF2, DUSP10, PLXNA1, GABARAPL1, SGK1, TOX, MPZ, DTNA, FRZB, EGR1, POU4F1, RUNX1T1, AMER2, PCDH7, CAMK2A, AHCYL2, CLCN4, AKAP12, TNFRSF10B, DKK1, ARK2C, ARPP21, LIMK1, PMP22, NRXN3, ZNF469, PTGS1, PI15, CAV1, POPDC1, GOLGA8A, AFF3, GRIA2, EPB41L3, ICAM1, CDKL2, SLC2A12, TBC1D9, KLHL31, EDN2, RAB3B, SLC46A3, NRCAM, GNAL, SNRPN, CDON, SUV39H1, ZDHHC22, PPM1H, PELI2, DIP2C, MTHFD2, WDR76, LRRC7, GPD1L, PTPN21, IGFBP3, TPM1, FADS2, PLPPR4, RUNX1, C3orf70, SLC7A6, HMGB3, FZD10, HSPH1, CCNE2, FBXO41, RGMA, FOXD2, DDX21, CLDN1, RGS16, MYPN, PDCD4, PGR, NUP210, IRAK1, DONSON, ROBO2, SLC7A2, MAP1A, MAB21L1, HLF, C18orf54, PITX1, ARHGEF39, DIXDC1, ATP8B1, FAM13A, COL27A1, LIPH, SNAI1, COX20, AGTRAP, SYT13, CHL1, ATRNL1, GABRA1, HOXA9, TTLL7, PCDHGA8, NEXMIF, STAT1, CCT6A, POU3F2, STC1, PDE3A, JAM3, GOLGA8B, GJC1, ALPK3, CPLX1, HOXD1, DMPK, KLHL15, ARL6IP4, NOP56, ACADM, PIM1, ZNF280C, NAT9, OAS3, MYEOV, NEDD4L, AQP4, XKR7, AK5, RCAN1, HCN1, P2RY6, NCAM2, FGFR1, SCLY, NCALD, CLVS1, SFRP1, AGT, COL8A1, GINS3, VASH2, SLC1A5, GCNT2, BCL2L12, SOX5, MAPK3, NPR3, CBLN4, ACSL6, LPP, PRKCB, E2F3, MXRA7, TGIF2, SCN2B, CLCN5, VAMP2, PMEPA1, BEND4, SCN2A, JUNB, ENHO, MXD1, PALLD, NDRG2, CHD7, FRMD5, TMEM63A, SOX9, WARS1, PKDCC, FOXN3, SOX4, PAIP2B, RBFOX1, PHACTR3, OSBPL3, SNX10, ADRB2, CACNA1E, PPP2R2B, BTBD3, ATP2B4, PLPP3, ONECUT2, PPP1R12B, SOX11, BEX4, FOXRED2, CSMD1, COL4A1, LDB3, NCAM1, SYNDIG1, HCN2, ALB, PLEKHN1, AJUBA, DES, POLR1G, BICD1, ZNF365, CADM2, TTC9, CLIP3, ITGB3, SOX2, SH3BGRL, FZD6, SH2D1B, CD200R1, ACO2, WNT5A, FNIP2, PCDHGA1, JUN, ACER2, TGIF1, MYOCD, SLC39A14, SLC4A4, SPHKAP, INHBA, HMX3, PODXL, NBEA, ACTA2, PHLPP2, SEZ6L, SLC35F1, COL12A1, BCL11A, FRMD6, SCD, TBC1D16, NIBAN1, ASPHD1, LEPR, HOXC8, CNR1, PROX1, SRXN1, ID4, MPP7, CNNM1, VSIR, IL6ST, FOXQ1, SLC7A1, DLC1, BDNF, RNF152, CRY2, CRISPLD2, APCDD1, SQLE, SLITRK5

Column: mmc1.docx-4-id
Genes (131): INHBA, DLC1, DMPK, OSBPL1A, MMRN1, RACGAP1, RCAN1, SYNDIG1, OSBPL3, FERMT2, RGMA, TMEM63A, CD69, LIN28B, P2RY6, TRIM71, ACSL6, SLC1A5, SOCS3, GAB1, SOX5, PRKAA2, DUSP10, ABCD3, SRPX, CFL2, CDCA8, RNF152, CCNYL1, POLD3, RIMKLB, SOX9, NRCAM, ARL6IP4, EPB41L3, NDRG2, CADM2, SLC35D1, ARHGEF26, CHRM2, PGR, AGT, KPNA2, SNX10, RBM47, PNMA2, PDE3A, CAMK2A, LDLR, E2F7, ESR1, CCNF, GINS1, RAB3B, DIRAS2, PCDHA11, ACOX1, COL4A1, SMIM14, IGF2BP1, EPHA5, SGK1, NPR3, CSMD1, FRMD6, RGS16, PLPP3, CDCA5, PPP1R3B, KLF9, LRP8, CLIP3, ADGRB3, SLC46A3, CEP55, SYT14, SH2D1B, ABHD5, TNFRSF10B, HMGA2, GNG12, PANK1, ARHGEF39, TYMS, SAPCD2, MMUT, OPALIN, SLC4A4, ACSL1, SLC7A2, ALB, SERPING1, SAMD12, QSOX2, COL6A3, ZFPM2, LIMK1, PCDHA12, CPEB3, HIGD1A, ADAM11, ZC3H12C, CCNB1, ZIC5, PI15, DTNA, ETS2, SLC8A1, CXCL12, KIF13B, MTM1, LPCAT1, WEE1, HMGB3, VWA5A, DKK1, TOP2A, GABARAPL1, BCAT1, PLPPR4, TEDC2, COL8A1, N4BP2L1, DSN1, MYO1B, CDC37L1, AR, FHL1, POU4F1, SLC35F1, MYPN

Column: mmc1.docx-5-mRNA
Genes (32): HMGB3, P2RY6, CPEB3, CCNB1, SLC4A4, CDCA8, RCAN1, SNX10, TOP2A, DSN1, RNF152, INHBA, SLC46A3, AGT, RGS16, COL8A1, COL4A1, COL6A3, HMGA2, CDCA5, SLC7A2, LIMK1, NDRG2, ACSL1, N4BP2L1, GAB1, PPP1R3B, RACGAP1, OSBPL3, ESR1, KPNA2, GINS1

Column: mmc1.docx-6-node2
Genes (472): SRPX, SNAI2, ZNF286A, CNOT9, HS6ST2, GRIA4, OAS3, PID1, MMRN1, CEP135, TMEM65, MKNK2, SOWAHA, SMAD9, DSTN, NEMP1, FLVCR1, CACNB2, KCNS3, NPAS3, CMTM3, CCNF, KCNJ2, AKAP6, FOXN2, SRL, VMA21, SOX4, SMIM14, BCAT1, DUSP10, HPS3, INHBE, THBS1, MTHFD2, GPC1, FURIN, RACGAP1, CNP, SLMAP, LCP1, SNX24, SLC22A23, MEIS2, PCDHGC5, SLFN5, TPM3, RBPMS2, DKC1, RCAN2, CNNM1, GABPB1, TFRC, ARMCX1, TFG, FOXRED2, FLNC, PALM2AKAP2, RGS16, IL6ST, TLCD4, HMGB3, SFXN1, PSMB7, NDC1, FRZB, ROBO2, NRP2, SNRPE, LIN28B, LPCAT1, AQP4, IFIT2, NRXN3, STAT2, TPM2, LIMK1, ATP1A2, ITGB8, MTURN, PMAIP1, CCDC85A, ENPP6, SGPL1, CEP78, COA4, TOPBP1, HOXD10, ZNF469, SNCG, PIM2, FADS2, CNTFR, SLC1A4, KLC2, SPATA33, IL1RAP, SYT4, YOD1, NCAM1, CCSAP, TNS1, TNFRSF10B, KLF4, HNRNPA2B1, SLC43A3, HSPD1, LRP8, MICU3, EPHA5, ADGRB3, HMGA2, TMEM67, AHSA1, ORC5, BCL2L11, COL5A2, TMEM237, YWHAG, GFOD1, SASH1, TGIF2, ANP32E, SLC8A1, CRLF3, TNC, KLF2, JAM3, FUT9, GGCT, PDE8B, QSOX2, FZD10, ANAPC11, DERL1, C18orf54, HAUS6, CAP2, CNPY3, STAT1, MOV10, AMOTL1, CLSTN1, DPY19L1, SLC35A2, TGIF1, OTUD6B, WDR43, TET3, E2F2, PRKAA2, EIF6, NEXMIF, TFDP1, FMNL2, ARPC1A, CDCA5, MYT1L, RIMS4, SNX10, RHOB, COL27A1, SOX5, R3HDM4, PDE3A, LPP, FOXN3, LAPTM4B, NOVA1, TP53, JAZF1, RAI2, RIMS3, ST3GAL6, DEPDC1, TIMP3, ZIC5, RCN1, MAP4K4, ZBTB35, SRSF2, DSE, IFI6, GINS3, ARRDC4, ABCD3, DDX21, SLC2A13, IGFBP3, CELF2, ABHD6, PMEPA1, SLC1A5, IRAK1, RELN, GAB1, PTDSS1, FERMT2, PATL1, DNAAF5, ACTA2, PPARGC1B, CASQ2, DVL3, ITGA8, TMOD2, ZNF280C, FILIP1, ARHGEF26, ZFP36, BCL2L12, CAVIN2, HCFC2, ZEB1, ZCCHC24, SAPCD2, POLR1G, CBFB, KMT5C, POPDC1, PCP4, CCND1, RCAN1, HSPH1, CPEB3, ZSWIM6, PLN, SET, GLS, ID4, COL12A1, SLIT2, FAM91A1, FBXO45, C9orf40, NME1, DTNA, EIF4E3, ABAT, VIP, TMTC3, CHRM2, CNR1, CACNB1, PTPN12, ZNF117, ADCY3, ATP2B4, ELL2, SPARCL1, KCTD12, RFC3, CDON, GPD1L, ZNF273, SMOC2, PRC1, COBLL1, OBI1, SLC7A2, BTG2, BBC3, CALD1, FKBP5, SLITRK5, PDE1A, DVL2, PAQR5, SLC6A14, TAGLN2, NOP56, CLDN1, UBTD1, PANX1, SKA2, C5orf22, SNAI1, HOXC8, NKRF, NUP210, DCLRE1B, MYO1B, TPM1, ZFPM2, ZNF697, CXCL12, AGTRAP, CBX4, RUNX1, LSM4, GRIN2A, ATP13A3, LINGO1, SLFN11, ACOX3, PNRC1, CTPS1, FNBP1, LMNB1, NTN1, TNFSF11, MYCL, NUDT5, RGS2, S1PR1, DONSON, ERI1, MAGEF1, OSBPL3, MEX3D, NECAB1, AKAP12, SQLE, ITGB3, BCL11A, BTBD3, TFPI2, PPAT, DCBLD1, SEZ6L, CTSB, NUTF2, HOXD1, LONRF2, AJUBA, SELENOI, KLHL15, PLPP3, HIF1A, IPO9, MFHAS1, PRX, AR, EIF2AK2, CCNB1, F2R, COL4A1, E2F7, PDGFRA, NAP1L5, LDHA, CD55, PARP14, TENT5C, CEP55, TNFAIP8, SATB1, TEK, POU4F1, STMN2, GATA3, WDR76, TXNIP, KPNA2, CCBE1, PJA2, TYMS, EGR1, SHE, SLC35F1, RPL7L1, C1orf115, KIAA0930, TOP2A, PCDHGA8, OAS2, SOX11, PPP1R9B, SCD, ADAR, OPCML, PGM2L1, TSEN54, TENT5A, PHTF2, WNT5A, CNN2, H3-3B, SLC9A1, MET, TMEM35A, ISL1, LIF, FZD6, PDPN, HMGB2, LIFR, PPM1K, SYT14, SNRPB, C4orf46, RAB27A, CDCA8, THRB, RRM1, EML1, MAP1B, EGR3, ZNF107, PRICKLE2, CSTB, MRPS12, RECK, FOXF1, TMT1A, MAP7D2, EMP1, CNOT2, SUV39H1, WWTR1, PDCD4, NSD2, KIAA0513, NR2F1, ROR1, CCNE2, TBL1XR1, EIF4EBP1, HMGXB4, CYB5B, TEDC2, ICAM1, NAP1L3, P2RY6, LEPR, ADAMTSL1, DSN1, RUNX1T1, ECI2, ABHD5, DNAJB5, BUB3, ASAP1, GPRASP2, FHL1, DCUN1D5, POLD3, FKBP1A, DNPH1, UCHL3, STBD1, FGF13, E2F3, LRRK2, DLC1, ITGA2, GINS1, SPART, ANKLE2, ARPC5, ARL4C, PBXIP1, INHBA, PCDH7, FAM107B, SKP2, GCLM, MAGI3, CFL2, CSRNP1, MSN, ALDH4A1, PPFIA1, ZBTB47, CHML, APMAP, CCT6A, GCNT2, WARS1, C1QBP, SLC5A3, BICD1
